Paper: PMC9970826
Gene lists read by software from the paper's tables and supplementary files (Rummagene). Names were converted to human gene symbols, whatever the organism studied; row order is not kept.

Column: bsr-43-bsr20221927.nxml--Gene_name
Caption: overlapped between in vitro and in silico analysis, and these proteins were shown in **Table 1**  Overlapped potential targets of ambroxol in vitro and in silicoEGFROGFOD1CASKHSP90AB1FKBP5MAT2BAKR1C1GLO1PDE5AMAPK8PTPN1HSPA1ACA13GCKCDC34PTGS2MAPK7FABP4AKT1
Genes (19): CDC34, HSP90AB1, PDE5A, EGFR, MAPK7, PTPN1, FABP4, MAPK8, OGFOD1, AKR1C1, AKT1, PTGS2, MAT2B, GLO1, GCK, FKBP5, CA13, CASK, HSPA1A
